Gene lists read by software from the paper's tables and supplementary files (Rummagene). Names were converted to human gene symbols, whatever the organism studied; row order is not kept.

Genes (9): PGM2L1 SSTR1 PCDH7 RERG CDKN2B ARRDC3 CD36 ITGA5 PDZK1
Column: gkq112.nxml--Gene_name
Caption: (46,47). We also noted that the thrombospondin receptor CD36 is a prominent YY2-responsive gene (**Table 4**)  Genes that best discriminate between YY2 and YY1CD36ARRDC3PCDH7AIM1PDZK1SSTR1CDKN2BITGA5RERGPGM2L1

Paper: PMC2896514
